Paper: PMC6761282
Gene lists read by software from the paper's tables and supplementary files (Rummagene). Names were converted to human gene symbols, whatever the organism studied; row order is not kept.

Column: Table_1.xls-Table_S5-Unnamed_3
Caption: for this study. The demographic and clinical features of the patients are shown in **Supplementary Table S1**  Click here for additional data file
Genes (34): ADORA3, ALB, BHLHE40, C22orf15, C2orf66, C5orf46, CA14, CACNA1G, COMTD1, CRYGD, CXCL14, DDT, DUSP15, EREG, GALNT17, H1-2, HABP2, HLA-DQA1, HLA-DQB1, IRF1, KIF26B, KLF10, MRPL41, MUC4, NAMPT, NSMCE1, PEG10, PRKCG, RHBDL2, SLITRK3, THBS1, TNNI3, VTN, WSCD2

Column: Table_1.xls-Table_S6-Unnamed_2
Caption: for this study. The demographic and clinical features of the patients are shown in **Supplementary Table S1**  Click here for additional data file
Genes (33): ADORA3, ALB, BHLHE40, C22orf15, C2orf66, C5orf46, CA14, CACNA1G, COMTD1, CXCL14, DDT, DUSP15, EREG, GALNT17, H1-2, HABP2, HLA-DQA1, HLA-DQB1, IRF1, KIF26B, KLF10, MRPL41, MUC4, NAMPT, NSMCE1, PEG10, PRKCG, RHBDL2, SLITRK3, THBS1, TNNI3, VTN, WSCD2

Column: fphys-10-01226.nxml--Gene
Caption: obtained four types of correlation (Figure 4B). Eight pairs were found with direct interaction (**Table 3**)  List of AA-miRNA and Downstream Direct TargetsADORA3SLITRK3THBS1EREGIRF1PEG10KLF10
Genes (7): ADORA3, EREG, IRF1, KLF10, PEG10, SLITRK3, THBS1
